Gene lists read by software from the paper's tables and supplementary files (Rummagene). Names were converted to human gene symbols, whatever the organism studied; row order is not kept.

Genes (40): ALK, ARAF, BLK, BMPR2, BRSK1, BTK, CAMKK1, CSF1R, CSK, DCLK2, DDR2, EPHA1, EPHA8, EPHB2, FGFR1, FGFR2, HCK, LIMK2, MKNK1, MKNK2, MUSK, MYO3A, NEK11, NEK4, NTRK2, NTRK3, PAK1, PRKX, RAF1, RET, RPS6KA2, RPS6KA6, STK33, SYK, TBK1, TESK1, TNK1, TXK, TYK2, ULK2
Column: jm4c00629_si_001.pdf-1-CLK4

Genes (44): BRSK2, DAPK1, DAPK2, DCLK1, DYRK2, DYRK3, EGFR, EPHA2, EPHA3, EPHA5, EPHA7, EPHB1, EPHB4, FGFR4, IGF1R, INSR, IRAK1, ITK, KSR1, LATS1, MAP2K2, MAP3K1, MAP3K6, MAPKAPK2, MAST3, MASTL, MYLK4, NEK1, NEK3, NEK5, NTRK1, PAK3, PIM1, ROCK2, RPS6KA1, SBK1, SRPK2, STK11, TEC, ULK1, VRK1, VRK2, WEE1, WNK1
Column: jm4c00629_si_001.pdf-2-PKCiota

Genes (42): AKT2, CAMK4, CHEK1, CSNK1G2, DMPK, DSTYK, EPHA6, EPHB3, FER, GRK1, GRK5, GRK7, HIPK2, HIPK4, JAK2, JAK3, KSR2, LATS2, MAK, MAP2K1, MAP2K5, MAP2K7, MAP3K2, MAPK8, MAPK9, MAPKAPK3, MYLK3, NEK7, PAK6, PASK, PIM2, PLK1, PLK3, ROCK1, RPS6KA3, SGK2, SNRK, TAOK1, TLK1, TLK2, WNK2, ZAP70
Column: jm4c00629_si_001.pdf-3-CHK2

Genes (38): AKT1, AKT3, CLK3, DYRK4, EPHA4, GRK2, GRK3, GRK4, GRK6, HIPK1, HIPK3, IRAK4, JAK1, MAP2K3, MAP2K4, MAP2K6, MAP3K21, MAP3K3, MAPK10, MAPK3, NEK2, NEK6, NEK9, NIM1K, PAK2, PAK4, PAK5, PLK2, PTK2B, RIPK4, SGK1, SRMS, STK26, TSSK2, TTBK1, TTBK2, ULK3, WNK3
Column: jm4c00629_si_001.pdf-4-SRPK1

Genes (36): ABL1, ARAF, AXL, BRAF, BRSK2, CAMKK2, CSF1R, CSNK1G2, DCLK1, DCLK2, DDR1, DSTYK, DYRK1B, FGR, FLT3, GRK4, IRAK4, LIMK1, LRRK2, LYN, MAP2K6, MKNK1, MKNK2, NLK, PTK6, RAF1, RIPK2, RIPK4, SIK1, SIK2, SIK3, STK11, TAOK1, TNIK, TNK2, ULK2
Column: jm4c00629_si_001.pdf-5-Unnamed_0

Genes (33): BLK, CHEK1, CLK1, DYRK2, EGFR, EPHA1, EPHA3, EPHB3, FGFR1, FGFR2, FGFR4, HIPK3, LATS1, MAP2K1, MAP3K2, MAP3K21, MAP3K3, MAP3K6, MAPK3, MARK4, MYLK4, NEK7, NIM1K, PIM2, PLK2, RPS6KA6, SRMS, SRPK2, TLK2, TTBK1, TTBK2, WNK2, ZAP70
Column: jm4c00629_si_001.pdf-6-Unnamed_0

Genes (38): ALK, CAMK4, CHEK2, CLK3, CSK, DDR2, EPHA2, EPHA7, FGFR3, FYN, HIPK2, IGF1R, JAK1, LIMK2, MAK, MAP2K4, MAPKAPK3, MASTL, MELK, MYLK3, NEK6, NEK8, NTRK2, PAK2, PAK4, PAK6, PEAK1, PIM1, PIM3, PKMYT1, PRKX, RPS6KA1, RPS6KA3, SYK, TGFBR2, TSSK2, TXK, TYK2
Column: jm4c00629_si_001.pdf-6-MAPKAPK5_PRAK

Genes (36): AKT1, DAPK1, DAPK2, DMPK, DYRK4, EPHA6, GRK2, GRK5, GRK6, HIPK1, HIPK4, INSR, IRAK1, ITK, JAK3, KSR2, LATS2, MAP2K3, MAPKAPK2, NEK4, NEK5, NTRK3, PAK1, RIPK3, ROCK2, SGK2, SNRK, SRPK1, STK16, TEC, TESK1, TLK1, TNK1, VRK1, WEE1, WNK1
Column: jm4c00629_si_001.pdf-6-JNK3

Genes (7): ACVR1, ACVR1B, BMPR1A, BMPR1B, DDR1, FLT3, TGFBR1
Column: jm4c00629_si_001.pdf-10-Kinase

Paper: PMC11320582
